Paper: PMC8086363
Source: Rummagene, which extracts columns of genes from supplementary tables. Genes are given as human symbols even where the study used another organism, and not in the table's order.

Column: 12974_2021_2154_MOESM7_ESM.docx-0-PAPSS2
Caption: WGCNA analysis identified **4**  Additional file 7: Table S4. All genes included in the MEbrown4 module
Genes (51): ABCA3, ATP6AP1, C1orf216, CCDC88C, CCNB1, CENPK, CFL2, CIAO2B, COL9A3, CSTB, DRAXIN, E2F1, EFHC1, EVI5, EXD2, FBLN7, FERRY3, FOXO3B, FZD1, GAREM2, GPR55, GSK3A, HLTF, LARGE2, LGALS9C, MAP3K1, MAP3K13, MROH6, MTCL2, NTN3, PALLD, PDCL3, PER3, PHLDB2, PI16, PMEPA1, PPP1R26, RABL2A, RNF39, SLC25A53, SLFN5, SPATA6, TATDN2, TCEA3, TMEM144, TMEM192, XXYLT1, YES1, ZDHHC14, ZDHHC7, ZNF568

Column: 12974_2021_2154_MOESM7_ESM.docx-0-CERS6-AS1
Caption: WGCNA analysis identified **4**  Additional file 7: Table S4. All genes included in the MEbrown4 module
Genes (54): ANO8, ARK2C, CACNA2D2, CCR1, CDC42BPB, CEP89, CHD3, CRIM1, CTSH, DDX20, DEGS2, EPHA4, FBF1, GPR75, HOXB4, HVCN1, IKZF3, LIMA1, MAGEH1, MARVELD1, MOB4, MRPL47, NBPF3, NISCH, NOMO1, ORC3, OTUD7B, PAXIP1, PEX12, PPP1R13B, PRXL2C, PTCH1, PTDSS2, RAB42, RFC5, RIN2, SLC16A4, SLC35A1, SLC38A6, SLC9A7, SPTAN1, SRGAP2B, SYNJ2, TGFBI, TMEM116, TNFRSF25, TOGARAM1, TOX, UBE2E2, UBE2V1, ZNF254, ZNF354B, ZNF827, ZSWIM9

Column: 12974_2021_2154_MOESM7_ESM.docx-0-ZNF558
Caption: WGCNA analysis identified **4**  Additional file 7: Table S4. All genes included in the MEbrown4 module
Genes (51): AARS2, AGAP1, AK3, ANKRD13C, ARFIP2, ARHGEF10L, BCKDHB, CCDC107, CPVL, DCAF4, DCP1B, DOP1A, DPAGT1, DPP7, ETFDH, FAM133B, GAB1, GGACT, GK5, GPATCH2, GPRASP1, HEG1, IRAK2, ITK, JAKMIP1, KLRK1, LGR6, MACF1, MED7, OTULINL, P2RY8, PAK4, PEX1, PPM1L, PPP3R1, PRSS23, RGS9, S1PR1, SH3BGRL, SIRT5, SKAP1, SNPH, TERF1, TNFRSF8, TRIM3, TRIM66, UBOX5, UEVLD, ZNF383, ZNF490, ZNF70

Column: 12974_2021_2154_MOESM7_ESM.docx-0-MDC1
Caption: WGCNA analysis identified **4**  Additional file 7: Table S4. All genes included in the MEbrown4 module
Genes (56): ADAMTS10, ANAPC1, ATP1A1, CAD, CCDC28B, CMKLR1, CRAT, CYFIP1, DENR, DPH2, DTHD1, EAF2, EDRF1, ENOPH1, FASLG, GABPB2, GALNT7, GDPD5, GOLGA1, H4C9, HSD17B12, HSPBP1, IL2RB, ITPRIPL1, LETM1, LIME1, MARK4, MED18, MOSPD3, MRS2, MYO19, NDUFA3, NMNAT1, NMT2, NSG1, NSMCE4A, NTPCR, OSBPL7, POLE, POU5F1B, RNMT, RUNX3, SERPINB8, SIGIRR, SLC25A26, SLC35D1, SNRPB2, SYTL1, TARBP2, TFDP2, THOC3, TMEM245, TPST2, VSTM1, WDR83OS, ZBED2

Column: 12974_2021_2154_MOESM7_ESM.docx-0-STX12
Caption: WGCNA analysis identified **4**  Additional file 7: Table S4. All genes included in the MEbrown4 module
Genes (56): ACSS2, ANKIB1, ARL4C, ASAH1, ASB1, ASL, ATP10A, CD2, COL6A2, CX3CR1, DENND2D, DPH1, DSE, ECHDC2, EIF2S3, EOMES, ERMP1, FAF2, FUCA1, GATA3, HCFC1R1, HOPX, IL21R, INPP4A, LCMT1, LPCAT1, LY6G5B, MAP3K4, MDN1, MEF2C, MRM1, MYBL1, MZB1, NAA40, NECAP2, NPRL2, NSD2, NSMCE2, NSUN3, OGFOD2, RMDN3, RTL6, SBK1, SEC31B, SELENON, SLC67A1, SPOUT1, SYTL2, TNPO2, TRAF2, TSHZ1, TSPOAP1, VPS36, XBP1, YPEL2, ZNF264

Column: 12974_2021_2154_MOESM7_ESM.docx-0-ZFYVE28
Caption: WGCNA analysis identified **4**  Additional file 7: Table S4. All genes included in the MEbrown4 module
Genes (55): ABHD17A, ALDH3B1, ARF5, ARHGAP35, C2CD3, CARMIL2, CC2D1B, CEBPA, CLEC4A, DIABLO, ENO2, GIMAP6, GMPPA, GTF2B, GZMH, GZMM, IFT27, ITPR3, KLHL12, LAMTOR1, LAX1, LSS, LZTR1, MAF, MRPL4, MS4A7, NAPRT, NPC1, NRF1, NUP160, OSBPL5, PDCD7, PDZD4, POU2AF1, PRKCH, PWWP2B, RBM27, RNF135, RRP8, RTCB, S100PBP, SLC25A42, SNAPC5, STAB1, STK39, TAF1C, TANGO6, TBC1D25, TGFBR3, TWF2, TXNL4A, TXNRD2, UTP6, ZAP70, ZNF317

Column: 12974_2021_2154_MOESM7_ESM.docx-0-NKIRAS2
Caption: WGCNA analysis identified **4**  Additional file 7: Table S4. All genes included in the MEbrown4 module
Genes (58): ADGRG5, AHNAK, ARIH2, ARPC5L, ATG4B, ATP2B1, BMP2K, BTBD6, CAPN15, CD247, ENO1, ERCC3, ETS1, ETV3, EVL, GAB3, GBGT1, GCN1, GNPTAB, H2BC5, HSD17B4, KANSL3, KCTD12, KIAA1191, KLF16, KLHDC2, KLRC4, KMT2A, LCK, LONP2, MARCKS, METTL9, NARS1, NCR1, NELFCD, NFATC2, NHERF1, PCNX3, PKM, PLEKHF1, PRF1, RAB29, RCOR3, SENP5, SKIC2, SLC2A4RG, SNRPA, TBCD, TRMT1, TSEN54, TSR2, TTC38, ULK3, YWHAG, ZBTB25, ZFAND5, ZNF524, ZNF831

Column: 12974_2021_2154_MOESM7_ESM.docx-0-SLAMF7
Caption: WGCNA analysis identified **4**  Additional file 7: Table S4. All genes included in the MEbrown4 module
Genes (55): ABCA2, ADGRG1, APOBEC3G, ATP2B4, BCL11B, BCL9L, BIRC6, BTK, CBLB, CCL5, CCR2, CHST12, CMTM7, CRIP1, CST3, DAXX, DGKQ, DGUOK, DOCK10, ESYT2, FCRL6, FTH1, GALT, GNLY, GZMA, HEXB, ID2, IL32, KLRD1, LSM7, LY9, LYZ, MATK, MIEN1, NCOA4, NKG7, NLRC3, PAXX, PCED1B, PLCG1, PYHIN1, RALGDS, RBM6, S1PR5, SAMD3, SLC3A2, SPINT2, ST13, SYNE1, TBX21, TMEM250, TRIB2, TRPV2, TSG101, VPS35

Column: 12974_2021_2154_MOESM4_ESM.docx-0-Gene_symbol
Caption: A total of **1**  Additional file 4: Table S1. All significantly up- and downregulated genes according to the results of RNA sequencing
Genes (189): ACSL4, ADGRE1, ADGRG1, ADGRG5, AHR, ALDH2, ALDH3B1, ALOX15, ANXA3, ANXA5, APOL1, AUH, BATF2, C9orf72, C9orf78, CAPG, CAPZA2, CASP5, CCDC57, CCL5, CCR2, CD14, CD2, CD247, CD274, CD3D, CD8B, CDC50A, CEBPA, CIMAP1B, COL6A2, CRAT, CYBB, CYFIP1, CYP1B1, DAPP1, DBI, DDIT4, DENND10, DIP2A, DNAH1, DOCK4, DSC2, DUSP2, DUSP6, EEF1B2, ELAPOR1, ETV7, FCER1G, FCGR1A, FCRL6, FCRLA, FES, FFAR2, FGFBP2, FGL2, FIG4, GBP1, GIMAP7, GK, GNB4, GNLY, GRN, GSN, GZMA, GZMB, GZMH, GZMK, GZMM, H1-3, H1-5, H4C5, HK2, HLA-DQB1, HLA-DRB1, HLA-DRB5, HPSE, HSPA1A, IFI30, IFIT2, IFIT3, IGSF8, IL1B, IRF5, JAK2, KCNJ2, KCTD12, KLRB1, KLRD1, KLRK1, LGALS9, LIG1, LILRA6, LMNB1, LPCAT2, LTA4H, MAFB, MARCHF1, MARCKS, MATK, MCTP1, MYBL1, NAIP, NAPRT, NDST1, NIBAN2, NKG7, NLRC3, NPC2, OAS1, OSCAR, PDZD4, PI3, PIK3AP1, PLBD1, PLD4, PLIN3, PLSCR1, PLXNB2, PRCP, PRKCH, PSTPIP2, PYHIN1, RALB, RALGPS2, RCBTB2, RDH13, RGS18, RNPEP, RPL12, RPL26, RPL27, RPL34, RPL39, RPL41, RPL9, RPS15A, RPS18, RPS27, RPS27A, RPS3A, RPS6, RPS7, RPSA2, RTN1, S1PR5, SAMD3, SAMD9, SAMD9L, SCARF1, SEC24D, SEMA4A, SERPING1, SH2B2, SH2D2A, SKAP1, SLAMF6, SLAMF7, SLC71A2, SMYD3, SNX10, SNX13, SORT1, ST6GALNAC6, STK38L, SYTL2, TARP, TCL1A, TGFBI, TGFBR3, TIGIT, TLR1, TMEM176B, TNFAIP6, TOMM7, TSEN54, TSPO, TYMP, UBE2D1, UBE2L6, VAMP3, VWCE, WARS1, ZAP70, ZBTB16, ZFYVE28, ZNF438, ZNF467, ZNF831
